Paper: PMC12315490
Gene lists read by software from the paper's tables and supplementary files (Rummagene). Names were converted to human gene symbols, whatever the organism studied; row order is not kept.

Column: ALR-15-869-s002.docx-0-Supplementary_Table_2_Gene-expression_amongst_TLO-positive_and_-negative_CRSwNP_patients_for_genes_which_were_significantly_different_between_the_two_cohorts
Genes (59): NLRP2 HSPB6 SLC25A41 TMEFF2 DUSP4 MAN2B2 PIANP DMC1 PURG JPH4 KHDRBS3 TEX15 DAZ1 RGCC PCDH8 GRIK5 ADGRD1 CD55 HDC NR2F1 ERRFI1 NCOA7 C5orf46 AREG CNMD LDB3 PRELP RGS6 KBTBD12 HCAR3 ZNF749 MUC13 IL20 CXCL8 MSI1 GCNT3 CXCL1 PKNOX2 EMX2 MAFF CYP2F1 ST8SIA2 TAFA1 TNFAIP3 DPYS JUND NECAB1 GPX6 CLSTN2 FAM3B PAPPA2 GPRC5A ZNF750 SPEG GLDN CXCL3 ACTC1 LRRN1 SPHKAP
